Paper: PMC11621550
Gene lists read by software from the paper's tables and supplementary files (Rummagene). Names were converted to human gene symbols, whatever the organism studied; row order is not kept.

Column: 41598_2024_Article_81893.nxml-Table_4-2018
Genes (5): BSG, GPI, DKK1, SLC7A7, UCK2
